Paper: PMC8692348 (part 2 of 2)
Gene lists read by software from the paper's tables and supplementary files (Rummagene). Names were converted to human gene symbols, whatever the organism studied; row order is not kept.

Column: 41419_2021_4462_MOESM2_ESM.xlsx-Targetsan_of_miR-1238-3p-Target_gene
Caption: the target genes (Fig. 6A). Totally, 651 genes were downregulated simultaneously in siRNA#1 and siRNA#**2**  Supplementary File 2
Genes (1682): TBK1 TMEM196 EEF1A2 VSTM4 ANO7 SPAG6 PPP1R9B NEMF CYRIA TOR1AIP2 TRPC6 CHURC1 CCDC50 PHTF2 DBNDD2 POGK CNTN2 SPN TMED7 C5AR1 IKZF3 PLD1 ARK2C PTPRT MYEOV PIGM ZNF605 C9orf40 ZNF502 HMGXB4 AK2 ATP10B ARHGAP36 FIBIN PPP4R2 KCNA1 DENND11 ARRDC2 OGDH USP9X DCTN6 ZNF354A JADE1 NOS2 ABTB3 TRAF1 TATDN2 MAP3K21 PRKCB PCSK5 SYPL2 ATPAF1 TTI2 RAB3IP KRT77 SEMA4B ERBB3 PLA2R1 CNR2 RPS19BP1 MRPS14 RNF24 SZRD1 IGFBP3 PHF14 GSK3B GJD2 ZNF852 GRIN3A GNGT1 TRIM66 RSF1 TRIM68 TBC1D13 MRPL33 PABPN1 SLC25A18 CD58 ALX4 FOXD1 TMEM252 ZNF442 TRAPPC9 MAP2K6 TMX1 DIAPH2 PHLPP2 FFAR4 MYOCD HOMEZ ESM1 FAM221B DNAJB14 TPST1 SYTL4 PSMA4 KPNA4 ACTN1 SLC4A10 CHMP1A HOXB6 TMOD2 COPS8 MMP1 SASH1 CALHM1 RNF214 FAM107A ARF6 CILK1 MAB21L1 DCTN5 ZNF599 BTN2A1 MMS22L KLHDC10 SCLY MVB12B B3GAT2 AK4 SH3RF2 TRUB2 CCSER1 SEPSECS BACE2 ZFP62 A4GNT TPM3 CNNM2 C4orf33 FAM13B CCNY LNX1 EI24 NFIC SLC10A2 LRRFIP2 OPA3 TNRC6B TRIM39 ACSM2B ACSM2A DHCR24 UBR2 UBASH3B CNTN3 SEC61B GADD45GIP1 TMEM200C EFNB1 ERBB4 TNFSF4 ABLIM3 FZD10 HAPLN4 KIF1B ST3GAL2 FDX1 HNRNPA1 WBP1L C1orf115 SS18L2 ADGRE2 KLRB1 UBQLN4 GALM SLCO5A1 ZNF710 ABHD15 STIM1 EXOSC3 SLC25A46 TMEM123 NEURL1B LDB1 CHRM3 TLX2 DCUN1D3 TENM3 RNF141 SNF8 PTCHD1 EIF2B1 PLIN5 KCNS1 NUDT16 FBXL12 ANKRD17 GUCY1A2 PI4K2B NFATC2 SFRP1 SPIC DPYS FAM227A A1CF AWAT2 ADAMTSL4 TMEM192 TPK1 CGREF1 ANGPTL7 HRK CD80 ARL15 CD70 GOLGA1 ZNF705A KCNA3 ZNF23 ZSCAN30 LCA5L KCNB1 IL33 FRMD3 TAFA5 SLC16A1 FOXA2 ZNF10 LTBR PLIN4 CHCHD5 TVP23C NAIF1 PTAFR CAPNS1 AAGAB KRABD4 CDR2 THUMPD1 SEPTIN11 RAB1B GABRA5 LYSET GOLGA6D SEC14L3 ZKSCAN1 C4BPA DUSP16 ZNF354C SCMH1 KMT5A SGMS2 JMJD1C KCNQ5 TADA2A CRKL SCGB2A2 TAS2R4 IKZF5 PDLIM3 GABRA4 PLOD2 MRRF KSR1 NBL1 ZNF568 FYTTD1 ZFP36L2 PIP4P2 ARID3B MLLT1 PRPF38A MMP9 DFFB EXD2 POLR1E SMIM12 BCLAF3 H2BC21 MYO16 TMEM207 TMEM106B HEG1 PDCL MAPRE1 TRIM23 CREBZF ELL ATAD1 BACE1 SLC38A1 TNNI1 CCL4L2 UBE2R2 DOK7 AMPH RASL10A ABHD5 MEPCE UEVLD AQP7 SMG1 VWC2L UQCC1 DNAJC27 PLEKHO1 RSPRY1 CPXM1 FAM219B GPR61 FAM120AOS PCNT ARPC1A ARL14 MED11 SLFN13 H2BC26 ADGRG5 EIF4G3 MRPL27 TGM2 SLC35A3 SH3RF3 FKBP8 ARSK C9orf85 G2E3 ZNF286A DOK6 MTSS2 SMIM21 NIBAN1 VDR GLI2 MUC13 PSPC1 C1orf216 PHF21B DLX3 PKP4 REXO2 HOOK3 BTBD9 ZNF385D COPS7B MMP2 SDE2 SKOR1 PIGW IGSF9B NOS1AP CLMP DCAF4L2 CNBP TUBB6 ZNF749 MOG ARHGEF38 GALNT2 VASP PTK2 FSD1L KCNJ2 ZNF695 LASP1 NPTXR PAIP2B DOCK5 C11orf52 JPH2 MARCHF4 EIF2AK2 LTV1 CDC73 PSEN2 CCDC141 TENM1 TXNDC9 SMIM43 NAA50 ABCA5 SYNGR1 GPR179 QKI JAM2 AKAP5 ZRANB3 USP38 MTNR1B HSPBAP1 PLA2G12A LRP2 LSM14B PARVA BHLHE22 TMEM41A MARCHF6 EIF4E3 ZNF416 FZD5 GRHPR ZNHIT6 WIPF1 SSTR3 RNF11 PRLHR KCTD7 TOMM40L DOCK8 MAD2L1 UNC80 ZNF624 MED13 RIPK1 EXOC6B FHIP2B KLK10 RNF146 KCNJ15 GUF1 GMFB NUDT3 SNX31 METAP1D ST13 SP6 ABT1 PATE2 H3-3B CSNK1G3 SLC4A1 PTPN3 AIFM2 GBP3 CBLL1 CCDC43 DENND4A RS1 CEMIP2 KCTD18 GATAD1 ZNF419 BTN3A2 TBCK PRR20B ZEB2 PSME3 NOL7 TRAM1 PSMD1 MAPK14 CYB5R1 RTL6 PTGDR2 GJC1 EDN2 ARHGEF39 ESR1 DOCK3 KCNN1 TCF7 SLC12A2 ZNF431 HASPIN RASSF3 ACADL PDP2 LSAMP TMEM52B EMILIN1 PGM2L1 AKT3 ADO DYNLL2 ETV1 NKX6-3 CFAP61 KBTBD11 RAB3B PABIR1 LHX5 MAP2K7 EMP1 SMIM13 PTEN PARP15 COMMD3 PPP1R3D ZBTB16 LSG1 CDC42EP3 ONECUT3 KCTD15 HDAC8 KLF7 ANKRD33B TPST2 MAGEB16 ATP13A3 ADGRF5 HOXD9 YPEL1 DPYSL2 ZC3H10 ARHGAP24 TBX20 NR4A3 NCS1 ZNF165 CHRAC1 EPHA7 KDM5A GCM2 USP12 IFI27 TMEM132B CAMK2D RTL5 NADK2 SMU1 RRP8 LMLN TAF5L TMED5 GAN PCARE CHRNB2 COLEC11 TIFAB OXSR1 TMED3 PLPP7 RPP40 C2CD2 TLCD2 ANKRD53 MIGA1 SMG7 EIF4EBP1 AUTS2 ATP2B3 PLXDC2 VPS53 ZDHHC24 TFPI2 GASK1A PRKX GSG1L MRPL35 RPL37 KLHL9 PCDHB3 UBIAD1 KIN ADAT2 NOC3L HNRNPU ZNF891 SLC26A11 GDNF MINDY2 RUFY4 PPARA GJA5 LMO4 GYG2 ZSCAN16 LTO1 LRRC57 ENTPD1 GPR176 ALDH18A1 ZNF564 SLC30A1 CDC42EP4 SACK1F TGFBR2 CD207 CD209 TRPM8 HNRNPK CLEC2D SLC4A8 MAF SMARCA1 TMEM221 NMUR1 FBLN1 PLPPR5 PSMA8 ZNF319 PERP SLC6A17 MAP6D1 SYT5 RCBTB1 FICD TP53RK UNC45B RNF150 CDON IRS4 GNL1 NIPAL1 TUT7 IL6R ABCC6 ELFN2 KLHL32 ZNF627 ZBED1 SPAG16 APBA2 VIPR1 YWHAB ASGR2 CHM CHRNA2 PI4K2A TMCC3 TSSK1B ASXL2 PCDH10 ASB1 GOLGA8G ADAP2 BOD1L1 IFI44L XIRP1 TBC1D16 C11orf87 TRMT112 RAB29 ST6GALNAC5 TMEM184C ST3GAL1 CCNB2 GPC6 ZNF425 ITGB8 PACC1 RPL9 KHNYN PRAMEF1 SSR2 VAX1 FZR1 CALM1 IGF2BP2 MMP17 FBXW2 TECPR2 LENG1 PRICKLE4 SPTLC3 CFAP43 FAM131B NALF1 TAPT1 FGF12 NHS ST18 HAVCR1 RTTN CNPY1 ACVR1B USH1C CDO1 TRHDE KATNAL1 ASXL3 C3orf18 CDIN1 ARMC5 STIMATE SEPTIN4 KCNQ3 WDR41 CKAP2L DHTKD1 DTWD1 GRIA1 SLIT3 ZNF141 SP140L C17orf75 WBP2NL CXCL2 MYNN NCK1 GPM6B SERINC4 ZNF607 ILDR2 ZDBF2 VMP1 TIFA SLC43A2 CAPN3 ADRA1B SPEG HECTD2 STS FGF23 APTX MBL2 VEGFD SMC6 EDA TET2 BUB3 CD226 SESTD1 SLC10A1 DSCAM GNAL MLEC MYRF F2RL2 ETAA1 ACOX3 TEX19 ATP10D RUNX2 DDX11 KCND3 STXBP5 PIGK TEAD2 KDSR TMEM164 ZBTB3 TLNRD1 CXADR RRM2 CHIC1 GNL3L SLC36A4 GOLT1B MRFAP1L1 SLC5A7 ZNF587B BCL2L11 ZNF570 CDK5R2 RBMXL3 DCAF5 ARSD ARPP19 PRY FIGN CBLN3 PTPRC SLC9A7 TRAF3 EPB41L5 SMC1A LRIT3 ZNF106 PPP1R9A ACSL1 KATNA1 MEF2A SNX29 PPTC7 RICTOR PGR C3orf70 SLCO4C1 TBC1D10B EBF3 GMPS MICOS10-NBL1 VGLL2 SNX27 SAP18 SLC48A1 SLIT2 WNT5A KANK2 SEZ6 IFNAR2 IL10RA LYNX1 ZNF33A RBMX ZNF208 TIMM10B CGNL1 MFRP CTTNBP2NL NRIP1 ZNF660 CHRM2 LCE3E VGF SLC16A6 MAP3K2 FEM1B SLC1A2 SLU7 SERPINB4 ATE1 GPR137C BTN2A2 KCNJ5 PRPF18 ZCCHC14 SMTNL2 ELF1 PURB CENPI SEC23IP ASIC1 LIPG RGS16 BID PPT1 MKNK1 FXN BCL7A TREML2 C8orf44-SGK3 FRAT1 ANO1 NEU3 LOXL2 CYP4F22 DYNC1I2 EXTL3 KLHL24 RELCH FAM131A WNT7A PIGB VTI1B RUNX1T1 IGHMBP2 PAPPA MRAP ZW10 B4GALT7 PTCHD4 MSX2 ZNF253 SLC41A2 ZMIZ2 PARP14 LRRC10 GPR12 ZNF264 GPR26 CEBPG ZNF470 ZDHHC5 SLC12A5 DPP3 LRRC14 PHC3 HSD3B1 RASSF8 RPL7L1 CBLB VTCN1 NAIP VAV2 THAP8 SAMD4A KLF8 RIOX2 SLC7A1 PALM2AKAP2 RASSF4 HS3ST3A1 SS18 TM4SF1 SELE NFKBIA CD274 CCDC93 KLHL26 ECPAS MOB1A CPT2 SORD ADGRL3 USP22 FASTK ARL8B HS3ST1 CCSAP ZNF566 DSC3 POLR1D ZFP1 YIPF6 C3orf80 ATP8B2 BHLHE40 FBXL22 EIF2S1 PRR14L CDH22 MATCAP2 GRIK3 XPO4 PTRH2 ENPP2 INHA TSN PAXIP1 HLF RALGPS1 NAPB ELMOD3 NF1 PKP1 DAPK2 ABCD2 NUDCD1 TBC1D4 CEBPD OR2H1 ARHGEF33 MAPK4 CXorf38 SYAP1 MORC2 CCDC142 PTCH1 SLC27A2 CXCL12 PNMA8B F8 ANKRD50 BIRC3 CCNJL ARHGAP40 AKR1B1 ATP8A1 ZYG11B ALDH1A3 KRABD2 NAB2 AKR1C2 SLC44A2 ANKRD44 RSPH9 RELB ELF4 ARK2N DNM3 XPR1 NUDT11 CAV1 FBXW7 DRICH1 CDC42 DCAF7 RNFT2 ACP3 PEPD CDIP1 EARS2 GEMIN2 ZNF804B BBS5 CLVS2 CDC14B ZNF417 NEK9 PHAX WWC3 CBFA2T3 STRIP2 NAV1 TSHZ2 ZNF606 TMEM151B GPR161 TMEM236 DMGDH DFFA AICDA SCRN3 THG1L TOR1AIP1 FNBP1L EPHA10 ZNF705B CLDN18 NMD3 MAPK1IP1L SELENOS GOLGA6L9 BCKDK DST ZNF92 B3GALT5 SKAP1 TTL SH3PXD2B TPH1 KREMEN1 EIF4A2 OSMR EHMT1 ALDH3B1 ZNF260 ZDHHC21 CCDC137 HEXA IL17RD SAP30L SPATA6 BRCA1 PPP1R3E BTLA PEX2 USP49 UFM1 RNF32 NPL ZIC2 PMVK HSPA6 ATXN3L CLIC5 CLEC1A ZXDB YTHDF2 ELK3 ZNF584 PTGDR HYCC2 MACROD2 CNEP1R1 SLC25A25 SULT1B1 AKAP7 MOGS SPAST ABHD13 NAA25 PTPRN TIMP3 KCNMB1 ETS1 SLC22A12 SCML2 RIN2 GOLGA8M KNOP1 GNAQ UBL3 ZNF2 PEX26 DNAJA1 RBM15 AMZ1 ZC3HAV1 PNMA3 H3C6 MIMS1 ZDHHC3 DNMT3A PFN2 MBTD1 RXFP1 ANKRD7 NKPD1 GPAT4 GDA AGPAT4 RIF1 MKLN1 SLC2A3 AIF1L C20orf173 HNF4A IL12RB2 SLC43A1 ANKEF1 RNF13 TRIM10 SENP8 MAPK8IP1 DLG3 BRINP1 FABP1 DPP8 ITGA8 ZNF740 DTD2 SETD6 SYT2 RASSF1 EML5 CHD3 KLHL15 RNF152 ATG4A MCF2L PIGX CCDC68 NEO1 GPLD1 SUGP2 ATP6V1A UBE2V2 AK3 RALGAPA1 PINK1 CLGN SPEN ZNF197 SLITRK2 FRZB TNFRSF19 IL10 CALU DPYSL3 CREB3L2 NRN1 IL22RA1 RASAL2 CISD2 ACTR3 RANBP3 PPM1A ERC1 OTUD3 ACOT4 ASH1L GAS2L3 RGS4 SLC38A11 EIF2AK3 SPEF2 RCAN3 RETSAT SPATA46 ABCE1 AKAP6 STX6 SLC36A1 GCNT4 LYST CARM1 ARF3 CD93 PID1 ARMC10 DIPK2B CAPN7 RCC2 CLEC12B TPD52L3 BHLHE41 GOLGA6L4 ZNF93 ADM DDR1 MITF ZC3H7B TMOD1 GCDH ZNF398 NOP9 EBF1 UST BAZ2A ZSWIM9 PRKAG1 DPY19L1 RNF149 MED24 OR2W3 NEK3 TCEANC RPRD2 STOM CYB561A3 RAB13 PAX8 CADM2 FGFR1 ART4 TGFBR3 ARHGEF17 TCAF2 FMNL3 DEPTOR DENND5B SMUG1 STON1 HS6ST3 SETX SHANK2 CCPG1 RIMS2 NRXN1 RAB21 SUB1 HECTD4 SMG6 ARHGAP26 RNF182 NACC2 ACSS1 KCNN3 HIPK2 PABIR2 IGDCC3 POTEG SPOPL LCOR OTUD5 FBXL16 TOGARAM1 GABARAP EPHA3 SLC22A15 CARD9 RUNX3 FAM13C NUDCD3 ATAD2B PDGFB C1RL CD180 SUSD5 TLR4 CSRNP3 ARB2A WDR70 DNASE1L2 XIAP METTL25B HMCES KLHL5 MLLT11 ETNK1 ACVR2A SYNPO2 FAM133B BRMS1L KRABD5 CNTN1 GFRA2 CYP27B1 MTNAP1 NIPSNAP3B KIAA0930 MEMO1 NPHP1 STRAP CASP1 SNX33 PCMT1 HK2 ZNF99 NPFFR1 ELAVL3 FOXK2 HOXC13 N4BP2 CAMKK2 MECP2 NGFR LDLRAP1 PGAP1 CCDC184 EXTL1 XKR7 NAA38 SNN KLHL4 SFSWAP NAA35 ATM SOAT1 PRAMEF13 PIK3R1 SMPD4 PTPRU ZBTB41 SOX2 TSPAN11 LIMD2 TSLIG3A MMGT1 RHOU PPM1K EIF4B DOLK NR2E1 GPAM SLC22A6 SMAD9 USP6 IGF1 GDF7 GLP1R OMA1 GREB1 LYN TMEM106C CIAO2A CYP20A1 LAMP5 EEF2K FOXL2NB SCAND3 PRDM6 ABL1 SECISBP2L SORBS1 HOXD12 BPI ELAVL4 WDR77 GOLGA8O NPAP1 RREB1 ZFP91 RXFP3 RTL10 AP3M1 ERMP1 OLFM2 GIT2 XKR8 EDEM1 JAKMIP2 GPR68 NFASC DNAJA2 PBOV1 BRSK2 SGK3 HMSD CHURC1-FNTB IL12B CA14 ARHGAP44 GRAP2 APOL6 MEOX1 HTR7 AVPR1A PNPLA2 PLPP3 YES1 INTS2 SWAP70 ZNF558 KDM7A GRIN2B CHRNB1 PDIK1L SIN3B CCL28 HSD17B6 ZNF429 FRA10AC1 BCL2 GOLGA6A PRR3 PDE7B FBXO17 MPZL3 ZMYM2 MUL1 ZNF532 NDUFAF2 MYEF2 SPA17 AGL CCDC9B PIN4 SNAPC3 KLHL28 ARHGAP20 KMT2A LRG1 ALCAM TMEM178B ZNF704 MTDH LDLRAD3 SERTAD4 RNLS OR2C3 UBN2 CDX2 THTPA CD200 LNPK AGBL1 DNTT TP63 MAL2 MRE11 NXPH3 ZBTB46 RAP1A SMAD2 RGS21 TSPYL1 H2AC15 GRM1 FRRS1L LHX3 PPFIBP2 BMP2K RMDN2 CDK19 NXPH2 PTGIR PI15 JMY BTG2 CHEK2 TRMU NAALAD2 PRR20D HIGD1A VXN TOM1L2 ZNF618 RNF144B NRM TRIM52 SPHKAP NPAT TP53I3 ZNF724 MAOA SOCS5 SLC39A9 ZNF514 YIPF5 TRMT1L PHLDB3 ARMH4 MARK4 ERVMER34-1 CCDC180 SLC7A6 DENND2D ADAMTS5 TNS3 DOCK2 KCTD20 CBX6 DSEL CD44 EFNB2 KANSL1L AP5B1 INHBB HMBOX1 ZNF155 SEC31B PPARGC1B CSH2 NT5C2 HTR4 SV2B MRPL4 LPP DYNLT1 SCN1A QRSL1 STAT6 MORC4 ST8SIA3 CRY2 ADCY5 CEP43 ABAT MTCL3 HUNK VPS37A LZTFL1 ADAMTSL3 CACNA1E MBP FZD4 UGCG HPGD IGDCC4 ZSCAN31 SLC39A13 PRR20E SAXO1 DDX19B COL8A2 TMEM42 OPA1 CREG1 CXCL1 ABCB8 NRL RALA CLMB TADA2B TLK1 CCDC88C LDLRAD2 ANKLE2 WSCD2 RBFOX2 SLF1 C1orf162 ADCY7 NSRP1 NKX2-3 CTU1 SLC8A1 ZNF331 NOL10 STK32B SLC30A7 NRF1 MCM8 AGBL4 RPGR TRAM2 OTX1 ATP9A ADCYAP1R1 OSBPL11 FGF18 TCTN3 KLHL6 WNT6 SLX4IP ZNF674 SLC6A5 FMO2 POTEC KPNB1 SETD9 KSR2 CLDN14 CREB3 NPTN UNC5C ATXN3 GIGYF2 BROX SHMT1 RIT1 OTULIN TBX18 PEX1 TOP1 TMEM150C PIK3AP1 SPIN2A ZNF175 TXNL4B ITGA2 AP3M2 ZNF81 P2RY2 PFKFB2 TOR3A UACA LHFPL1 RBPJ FRAS1 TUBB2B FBXO42 KIF19 TMEM87B FOXJ2 RIMKLB LOXL4 GPX8 SLC38A5 KIAA0513 KRTAP5-9 SNAPC5 TCHP PAPPA2 NFIB SPTLC2 GPR180 SERINC1 ZNF471 CIT POU2F1 ATP2B2 RNF19A ZFYVE27 MALT1 KCNK1 PDHX ZNF100 FKBP1B ZNF85 CALHM5 CD84 MEGF11 FOXD2 MPST CARNMT1 SLC26A9 SP1 GOLGA8F TNRC6C CLMN SNRNP25 BTK ATP7B G6PD CX3CR1 RBM7 RABEPK CREBBP GNG12 LRPPRC SLC2A14 ANKRD28 MTTP ZBTB8A TEC GPR107 KMO RASA3 HSPA12A KRTAP8-1 COL14A1 ABL2 CYSLTR2 ZMAT1 CDK11A CXCL13 ARHGEF3 SCIN XKR6 ANGPT2 MANEAL ANKRD34C CCDC171 ITGA1 IL1RAPL1 HOXA13 AFDN ARHGEF35 GPRIN3 ACACA XPO1 MFF CUL2 KRT80 AGAP1 ST8SIA4 MED16 TFAP2E BCL2L14 SFMBT1 GHDC PRDM15 WASF2 PHACTR1 IDNK CTNNA3 SLC38A4 TMEM169 SNX30 SOX11 DCTN4 TJP2 LIN7A NAA11 SLFN14 GBX2 LCE3D CPEB2 RNF222 JDP2 NME8 MARK3 TMEM106A PTMA TNRC6A GPR55

Column: 41419_2021_4462_MOESM2_ESM.xlsx-miRDB_of_miR-1238-3p-Unnamed_4
Caption: the target genes (Fig. 6A). Totally, 651 genes were downregulated simultaneously in siRNA#1 and siRNA#**2**  Supplementary File 2
Genes (278): LYSMD4 RAP2C BTG2 CYB561D1 CHD2 NCOA1 TMEM221 TNRC6B CXCR5 KCTD12 YTHDF2 AIFM2 PLA2G12B DIS3 TNFAIP1 EIF4A2 XPO4 RBFOX2 SLC16A1 ANKRD28 PTPRA CERS6 MAPRE1 ALDH8A1 CDR2 CHIC1 RAB22A NPTN SRPX2 KDM2A LAMB3 MCAM NSRP1 CDK19 GPR180 USP34 LHX2 MED13 SPATA31C2 ZNF106 MCOLN3 GSK3B ZCCHC13 PSD3 A1CF SMAD5 MRPL33 SYPL2 NEMF RCC2 KMO PRTG SAMM50 SERPINB12 FBXL16 TVP23C-CDRT4 AARS2 EIF4EBP1 CTBP2 MANEA CLMN ATP2A2 PLOD2 LPAR1 NKX2-3 ATP8B2 RUNDC3B CCNY PPFIA2 ZNF597 SLC35C1 MIB1 ZKSCAN1 XRRA1 CREBBP NFIA KCNK1 RAP1GAP2 VASP EMILIN1 XPO7 AGAP1 RAPH1 ANKRD17 NR2F1 SNX30 ALCAM TENM1 TCF7 B3GALT5 ANKRD60 AGL SP1 NOL10 PRKDC PLEKHG1 NUAK1 SEMA5A IGF2BP2 INO80D HOXA9 DPYSL2 VTI1A ENPP2 ADGRL3 RGS6 MAP4K5 BLTP3A RGS7BP PTCHD4 ZNF704 PPP1R3E CLEC1A TM4SF1 RBM15 SRP19 SENP6 TUBB1 UBE4A ENAH SH3D19 VPS13D PEX1 PKHD1 TFAM UBE2Z USF3 GDE1 ATP2B2 POMT2 CLDN14 BICD2 PRAME SYNPO2 FADS1 CACUL1 RPS6KA5 SPATA31C1 ARHGAP24 CXCL12 MTCL3 GRIP1 C14orf132 MACO1 STK38L ID1 OTUB2 IRS1 SLFN13 RELB VCL BRINP1 FZD4 ADM PALM2AKAP2 TAF5L ASF1A GRIA3 GPM6B CDH9 JADE1 POU3F2 GNB4 IL7R ZNF606 API5 STIM1 UGT3A1 PCNT SENP8 MIGA1 ABRAXAS2 BRWD1 TRAF3 SMARCAD1 IGFBP5 ZNF326 MPST TNKS2 ATL2 TENM2 RUNX1T1 DNAH14 ZNF395 GRIA1 RBMS3 PSTPIP2 ARHGEF10L CTR9 STC2 WDR37 PPARGC1B CHST2 ARHGEF33 FBXO40 ACOX3 CCPG1 C11orf87 OMA1 ZDHHC5 ADAMTS5 BPI ZNF853 PSMD1 AAK1 URM1 NRBF2 SASH1 DSG1 FOXA2 UBASH3B CCNB2 ATOH7 EHMT1 ERI1 HHAT ACADL GREB1 WNT4 ADD2 OPRM1 SREK1 ZNF800 STRAP TLK2 FN3KRP SS18 DONSON PKNOX2 HSD17B12 ANKRD29 GSPT1 HUNK DCAF5 LPGAT1 NF1 AK4 SLC66A1 SDHD FAM168A ATP7B CD44 ATP1B4 ZIC2 SP6 KLHL32 CADM2 MYEOV MAGI1 POTEF XBP1 RAB33B RIMS2 PARVA PDCL C21orf91 ABTB3 POTEC TSPAN2 TNFSF10 KSR2 SLC48A1 NFYA VGF NRG3 NECTIN3 SMC2 GPR161 AFF1 HMGXB4 ZIC4 PHEX C3orf38 MINDY2 CXorf38 TNKS C1orf21 SRSF4

Column: 41419_2021_4462_MOESM1_ESM.xlsx-Sheet1-GeneSymbol
Caption: We first co-analyzed the results from GEO, GSE**1**  Supplementary File 1
Genes (98): WDR43 BMPR2 SNX13 HECTD1 MLH3 AFG3L2 CNOT1 STAMBP ZNF207 FBXO11 MYO3A AP2B1 SMG1 LPCAT1 ANKRD26 ZC3H11A TMEM165 GNS CEP192 FANCL INTS13 MON2 RPN2 ANKRD17 NPEPPS G3BP1 LAMP1 MAP4K5 PPFIBP1 CDKAL1 ADAM17 PICALM EWSR1 YEATS2 RAB3GAP1 PPP6R3 UBE2K RBBP5 TAB2 SLC39A10 FN1 SPIRE1 DOCK4 TTC28 ECT2 CLASP2 PPP1R12A INVS UBE3C UPF2 KTN1 MYH9 KPNB1 UGCG NFE2L2 DYNC2H1 CLK1 ATF7IP2 LRBA GPC6 TM9SF2 AFTPH ENO1 APPBP2 BIRC6 RSRC2 MET SEMA4B SECISBP2 UBE2I CCSER2 UTRN SYNE2 EIF2A PRKDC ANXA4 ARID2 TMOD3 PLEKHA1 ANXA6 DPP8 TBC1D31 AHI1 NSD1 RAB2A APPL1 NBAS BAZ1A BCLAF1 ZNF532 TRMT1L HIPK3 AHNAK MED1 FARP1 MAN1A2 HPS3 MDM2
